Source: Rummagene, which extracts columns of genes from supplementary tables. Genes are given as human symbols even where the study used another organism, and not in the table's order.

Genes (9): HAS2, CCL5, CCL17, HYAL1, HYAL2, GAPDH, CCL27, HAS1, HAS3
Column: DataSheet1.DOCX-0-Primer_name
Caption: Click here for additional data file

Paper: PMC10588637
